Paper: PMC11933383 (part 1 of 3)
Source: Rummagene, which extracts columns of genes from supplementary tables. Genes are given as human symbols even where the study used another organism, and not in the table's order.

Column: 41598_2025_93584_MOESM1_ESM.xlsx-Table_S2-Table_S2_The_deregulated_genes_of_in_epithelial_cells
Genes (2268): A2ML1, A4GALT, AADAC, AAMP, ABCA13, ABCC5, ABCF1, ABCG1, ABHD11, ABHD12, ABHD14B, ABHD2, ABHD5, ABI1, ABLIM1, ABLIM3, ACIN1, ACKR3, ACO2, ACOX1, ACP3, ACSL3, ACSL4, ACSL5, ACTG1, ACTR3, ADAM17, ADAM28, ADAM8, ADAM9, ADAMTSL4, ADD3, ADGRF1, ADGRG1, ADH1C, ADH5, ADH7, ADI1, ADIPOR1, ADIPOR2, ADIRF, ADM, ADNP, ADNP2, ADORA2B, ADRB2, ADSS2, AEN, AFDN, AGFG2, AGO2, AGR2, AGR3, AHCYL1, AHCYL2, AHDC1, AHI1, AHNAK, AHR, AHSA1, AIF1L, AIMP1, AK1, AKAP1, AKAP12, AKAP13, AKAP17A, AKR1A1, AKR1B10, AKR1C1, AKR1C2, AKR1C3, ALCAM, ALDH1A1, ALDH2, ALDH3A1, ALDH3B1, ALDH3B2, ALDH9A1, ALKBH5, ALOX12, ALOX15, AMD1, ANAPC16, ANG, ANK3, ANKHD1, ANKLE2, ANKRD10, ANKRD11, ANKRD12, ANKRD22, ANKRD28, ANKRD29, ANKRD36C, ANKRD65, ANO8, ANP32B, ANXA1, ANXA4, ANXA5, ANXA7, ANXA9, AP2B1, AP3S1, APEX1, APIP, APLP2, APOL1, APOL6, APP, AQP3, ARAF, AREG, ARF1, ARF4, ARFGAP3, ARFGEF3, ARGLU1, ARHGAP10, ARHGAP21, ARHGAP23, ARHGAP26, ARHGDIB, ARHGEF10L, ARHGEF28, ARID1B, ARID4B, ARIH1, ARL4A, ARL5B, ARL6IP1, ARL6IP5, ARLN, ARPC1A, ARPC1B, ARPC2, ARPC3, ARPC4, ARPC5, ARPP19, ARRB2, ARRDC3, ARSD, ASAH1, ASH1L, ASPG, ASPH, ASRGL1, ASS1, ASXL1, ATF3, ATF4, ATG101, ATG9B, ATN1, ATOSB, ATP13A4, ATP1A1, ATP1B1, ATP1B3, ATP2A2, ATP2A3, ATP2B1, ATP2C2, ATP5F1A, ATP5F1B, ATP5F1E, ATP5MC2, ATP5MC3, ATP5MF, ATP5MK, ATP5PD, ATP6V0B, ATP6V0C, ATP6V0D1, ATP6V0E1, ATP6V1B2, ATP6V1D, ATP6V1E1, ATP6V1F, ATP6V1G1, ATP7B, ATP8B1, ATRAID, ATRX, ATXN10, ATXN2L, ATXN7, AUTS2, AVPI1, AZIN1, B2M, B3GNT5, B3GNT7, B4GALT5, BAG1, BAG3, BAG5, BAMBI, BARX2, BAZ1A, BAZ1B, BBC3, BBX, BCAR1, BCAS2, BCAT1, BCCIP, BCL10, BCL2L11, BCL2L15, BCL3, BCL6, BCL7B, BCLAF1, BDKRB1, BDP1, BEND7, BHLHE40, BICD2, BICDL2, BID, BIK, BIRC3, BLNK, BMP2, BMP3, BNIP3, BNIPL, BOD1L1, BPIFB1, BPNT2, BPTF, BRD2, BRD4, BRK1, BTBD1, BTG1, BTG2, BTG3, BUD23, BZW1, BZW2, C11orf96, C15orf62, C19orf33, C1QBP, C1orf116, C3, C3orf52, C5orf15, C6orf132, C9orf152, CALM1, CALM2, CALML3, CALML4, CALML5, CALU, CAMK2N1, CANX, CAPG, CAPN1, CAPN14, CAPN2, CAPN8, CAPNS1, CAPNS2, CAPRIN1, CAPS, CAPZA1, CAPZB, CARHSP1, CASP4, CAST, CAT, CAV2, CBX3, CBX6, CCAR1, CCDC120, CCDC190, CCDC47, CCDC59, CCDC80, CCDC88C, CCN1, CCNDBP1, CCNG2, CCNK, CCNL1, CCNL2, CCNO, CCNY, CCPG1, CCT2, CCT4, CCT6A, CCT8, CD151, CD164, CD24, CD276, CD40, CD44, CD55, CD59, CD63, CD74, CD81, CD83, CD9, CD99, CDA, CDC14B, CDC37, CDC42, CDC42BPA, CDC42EP3, CDC42EP4, CDC42SE1, CDC42SE2, CDC50B, CDH1, CDH3, CDK12, CDK5RAP2, CDK5RAP3, CDKN1A, CDKN1C, CDKN2A, CDKN2B, CDR2, CDS1, CEACAM1, CEACAM6, CEACAM7, CEBPD, CEBPG, CEBPZ, CELF1, CELSR1, CEMIP2, CENPV, CEP290, CERS2, CERS3, CERS6, CERT1, CES1, CES2, CFAP298, CFAP97, CFH, CFLAR, CH25H, CHCHD10, CHCHD2, CHD1, CHD2, CHD3, CHD4, CHD9, CHKA, CHL1, CHMP1B, CHMP2B, CHMP4B, CHMP5, CHP1, CHP2, CHRAC1, CHST9, CIRBP, CITED2, CITED4, CKLF, CKS2, CLCA2, CLCA4, CLCF1, CLCN3, CLDN1, CLDN10, CLDN3, CLDN4, CLDN7, CLEC2B, CLIC3, CLIC6, CLINT1, CLIP1, CLMN, CLNS1A, CLPTM1L, CLSTN1, CLTB, CLU, CMAS, CMBL, CMIP, CMTM4, CMTM6, CMTM7, CNBP, CNFN, CNOT7, CNOT8, CNP, CNPPD1, COA3, COBLL1, COL1A1, COL1A2, COL3A1, COL9A2, COMMD6, COPB1, COPS9, COQ10B, CORO1C, CORO2A, COX6B1, COX7A1, COX7C, COXFA4, COXFA4L2, COXFA4L3, CP, CPA4, CPD, CPEB4, CPM, CPNE2, CPT1A, CRABP2, CRACR2B, CRB3, CRCT1, CREB3L1, CREB5, CREBBP, CRIP1, CRISP3, CRLS1, CRNN, CRYAB, CRYBG1, CRYBG2, CSDE1, CSF3, CSNK1E, CSRNP1, CST3, CST6, CSTA, CSTB, CTBP2, CTNNA1, CTNNB1, CTNNBIP1, CTR9, CTSB, CTSC, CTSH, CTSV, CUEDC1, CUTA, CX3CL1, CXCL1, CXCL16, CXCL17, CXCL2, CXCL3, CXCL8, CXCR2, CYB5A, CYB5R3, CYBRD1, CYCS, CYP26A1, CYP2E1, CYP2F1, CYP2S1, CYP4B1, CYP4X1, CYP51A1, CYRIB, CYSRT1, CYSTM1, DAAM1, DAP, DAPL1, DAPP1, DARS1, DAZAP2, DBI, DBNDD1, DBNL, DCAF12, DCAF7, DCP1A, DDB1, DDIT3, DDIT4, DDR1, DDX17, DDX18, DDX21, DDX24, DDX39B, DDX3Y, DDX5, DEDD2, DEFB1, DEK, DENND2C, DGAT2, DGLUCY, DHCR24, DHRS1, DHRS11, DHRS3, DHRS9, DHX15, DHX9, DIO2, DIPK2A, DIS3, DKC1, DLG5, DMKN, DMTN, DNAJA1, DNAJA4, DNAJB1, DNAJB6, DNAJC10, DNAJC2, DNAJC5, DNTTIP2, DOC2B, DOCK9, DPYSL3, DSC2, DSC3, DSE, DSG1, DSG2, DSG3, DSP, DST, DSTN, DTX4, DUOX2, DUOXA1, DUSP1, DUSP10, DUSP14, DUSP2, DUSP22, DUSP4, DUSP5, DUSP6, DUT, DYNLL1, DYNLL2, DYNLRB1, DYNLT1, DYNLT3, DYRK1A, ECE1, ECM1, ECPAS, EDN1, EDN2, EEF1A1, EEF1D, EEF1G, EEF2, EFHD2, EFNA1, EFNA3, EFNB2, EGFR, EGR1, EGR2, EGR3, EHD1, EHD3, EHD4, EHF, EI24, EID1, EIF1, EIF1AX, EIF2AK1, EIF2AK3, EIF2S3, EIF3A, EIF3D, EIF3E, EIF3F, EIF3K, EIF3M, EIF4A2, EIF4B, EIF4G3, EIF4H, EIF5, EIF6, ELAPOR1, ELF2, ELF4, ELOVL5, EMC10, EML4, EMP1, ENAH, ENDOU, EP300, EPAS1, EPB41L1, EPB41L3, EPC1, EPCAM, EPGN, EPHA1, EPHA2, EPHX3, EPRS1, EPS8, EPS8L1, EPS8L2, EREG, ERF, ERGIC1, ERLEC1, ERN2, ERO1A, ERRFI1, ESPL1, ESRP1, ESRP2, ETHE1, ETS1, ETS2, ETV6, EVA1C, EVPL, EWSR1, EXOSC6, EXT1, EZR, F11R, F2RL1, F3, FA2H, FABP5, FAM107B, FAM120A, FAM133B, FAM162A, FAM25A, FAM3B, FAM53C, FARP1, FAT1, FBL, FBRSL1, FBXL3, FBXO21, FBXO32, FBXO7, FCHO2, FDFT1, FEM1C, FGFBP1, FGFR2, FGFR3, FHL2, FKBP11, FLNB, FMO2, FNBP4, FOS, FOSB, FOSL1, FOXA1, FOXC1, FOXD1, FOXJ3, FOXK1, FOXN3, FOXO1, FOXP1, FOXQ1, FPGS, FRY, FSCN1, FTH1, FTL, FUBP1, FUS, FXR1, FXYD3, FZD8, G0S2, G3BP1, G3BP2, G6PC3, GABARAP, GADD45A, GALNT1, GALNT12, GALNT2, GALNT6, GALNT7, GATAD2A, GBA1, GBP6, GCLC, GCLM, GCN1, GCNT3, GCOM1, GDE1, GDF15, GDPD3, GEM, GFOD2, GGCT, GGNBP2, GGT6, GID8, GIPC1, GJA1, GJB2, GJB3, GJB6, GLIPR2, GLRX, GLTP, GLUD1, GLUL, GNA15, GNAI3, GNAL, GNAQ, GNB1, GNB2, GNE, GNG10, GNL2, GNL3, GNS, GOLGA4, GOLGA8A, GOLGB1, GOLM1, GOLM2, GOT2, GPBP1, GPC1, GPI, GPNMB, GPR157, GPR15LG, GPR87, GPRC5A, GPRC5C, GPT2, GPX2, GPX3, GRAMD2B, GRHL1, GRHL2, GRHL3, GRN, GRPEL1, GRPEL2, GSDMB, GSKIP, GSPT1, GSR, GSTA1, GSTA2, GSTK1, GTPBP2, GTPBP4, H1-0, H1-2, H2AC25, H2AC6, H2AJ, H2AX, H2AZ1, H2AZ2, H3-3A, H4C3, HACD3, HADH, HAS3, HBEGF, HBP1, HCAR2, HCFC1, HDGF, HDGFL3, HDLBP, HEBP2, HERPUD1, HES1, HEXB, HEXIM1, HIGD1A, HIGD2A, HILPDA, HINT1, HLA-A, HLA-B, HLA-C, HLA-DMA, HLA-DPA1, HLA-DPB1, HLA-DRA, HLA-DRB1, HLA-E, HLA-F, HM13, HMGB1, HMGB3, HMGN1, HMGN2, HMGN3, HMGN4, HMOX2, HNRNPA0, HNRNPA1, HNRNPA2B1, HNRNPA3, HNRNPAB, HNRNPC, HNRNPD, HNRNPDL, HNRNPH1, HNRNPH3, HNRNPK, HNRNPL, HNRNPM, HNRNPR, HNRNPU, HOOK2, HOPX, HOXB3, HPGD, HS3ST1, HSBP1, HSD11B2, HSD17B11, HSF2, HSP90AA1, HSP90AB1, HSP90B1, HSPA14, HSPA1A, HSPA1B, HSPA5, HSPA6, HSPA8, HSPA9, HSPB1, HSPB8, HSPD1, HSPE1, HSPH1, IBTK, ICAM1, ID1, ID2, ID3, IDH1, IFFO2, IFI16, IFI27, IFNGR1, IFNGR2, IFRD1, IFT57, IGF2BP2, IGFBP3, IGFBP5, IGSF8, IL13RA1, IL18, IL1R2, IL1RN, IL20RB, IL22RA1, IL36G, IL36RN, IL4R, IL6ST, ILF2, ILF3, IMPDH2, INAVA, ING1, INO80C, INSIG1, INSR, IP6K2, IPO7, IPPK, IRAG2, IRF1, IRF2BP2, IRF2BPL, IRF6, IRS2, IRX3, IRX5, ISCU, ISG20L2, IST1, ITGA2, ITGA6, ITGB1, ITGB8, ITM2C, ITPKC, ITPR3, ITPRID2, IVL, IVNS1ABP, JAK1, JARID2, JDP2, JMJD1C, JOSD1, JTB, JUN, JUNB, JUND, JUP, KALRN, KANK1, KAT2B, KATNBL1, KATNIP, KAZN, KBTBD2, KCMF1, KCNE3, KCNK1, KCNK6, KDM5A, KDM5B, KDM6B, KDSR, KHDRBS1, KHDRBS3, KHSRP, KIAA1217, KIAA1671, KIF1C, KIF3B, KIF5B, KIFC3, KLF10, KLF11, KLF2, KLF4, KLF5, KLF6, KLF9, KLHL21, KLK10, KLK11, KLK12, KLK13, KLK5, KLK6, KLK7, KLK8, KMT2A, KMT2C, KMT2E, KPNA2, KPNA3, KPRP, KRR1, KRT13, KRT14, KRT15, KRT16, KRT17, KRT18, KRT19, KRT23, KRT24, KRT4, KRT5, KRT6A, KRT6B, KRT6C, KRT7, KRT78, KRT8, KRT80, KRTCAP2, KRTCAP3, KRTDAP, KTN1, LAD1, LAMA5, LAMB3, LAMC2, LAMTOR3, LAMTOR5, LAPTM4A, LAPTM4B, LARP1, LARP6, LASP1, LAYN, LBH, LCOR, LDAF1, LDHA, LDHB, LDLR, LENG8, LGALS3, LGALS3BP, LGALSL, LIF, LIMA1, LIPA, LITAF, LMNA, LMO4, LPIN1, LPP, LRIG1, LRP10, LRP5, LRPPRC, LRRC4, LRRC59, LRRC8A, LSG1, LSR, LUC7L2, LUC7L3, LURAP1L, LUZP1, LY6D, LY6G6C, LYN, LYPD2, LYPD3, LYPD6B, LYPLA2, LYZ, LZTS3, M6PR, MAB21L4, MACC1, MACF1, MAD2L1BP, MAFF, MAFK, MAGED1, MAGED2, MAGEF1, MAGOH, MAL, MAL2, MALL, MAN1A2, MANF, MAOA, MAP1LC3B, MAP2K3, MAP3K2, MAP3K8, MAP7D1, MAPK10, MAPK13, MAPK1IP1L, MAPK3, MAPK6, MAPK8IP3, MAPKAPK2, MARCKSL1, MAT2A, MAT2B, MAX, MAZ, MBD6, MBOAT1, MBOAT2, MBP, MBTPS1, MCCC2, MCF2L, MCL1, MDK, ME3, MECOM, MED13, MED13L, MED24, MED8, MEF2D, MET, METAP2, METRNL, METTL5, MEX3C, MEX3D, MFN2, MGAT4B, MGLL, MGST1, MGST2, MIA2, MIA3, MID1, MIF, MIMS2, MISP, MKNK2, MKRN1, MLEC, MLLT1, MLLT6, MLPH, MLXIP, MMP7, MOAP1, MORF4L1, MORF4L2, MOSPD3, MPC2, MPZL2, MRFAP1, MRPL3, MRPS10, MRPS18B, MRPS30, MS4A8, MSI2, MSL1, MSLN, MSMB, MSN, MT-ATP6, MT-ATP8, MT-CO1, MT-CO2, MT-CO3, MT-CYB, MT-ND1, MT-ND2, MT-ND3, MT-ND4, MT-ND4L, MT-ND5, MT-ND6, MT1E, MT1X, MT2A, MTA1, MTCH1, MTDH, MTHFD1L, MTHFR, MTMR12, MTPN, MTSS1, MTSS2, MTUS1, MUC13, MUC16, MUC21, MUC4, MUC5AC, MVK, MVP, MX2, MXD1, MXRA7, MYADM, MYC, MYEOV, MYH9, MYL12B, MYL6, MYLIP, MYO10, MYO1B, MYO5C, MYOF, MYRF, MYZAP, NAA15, NAA20, NAB1, NABP1, NACA, NAGK, NAMPT, NANS, NAP1L1, NAPA, NASP, NAV1, NAV2, NBEA, NCBP2AS2, NCCRP1, NCOA7, NCOR1, NDFIP1, NDFIP2, NDRG2, NDRG4, NDUFA1, NDUFA10, NDUFAF4, NDUFB1, NDUFB11, NDUFB9, NEDD4L, NEDD9, NEK6, NET1, NFE2L2, NFIA, NFIB, NFIC, NFIL3, NFIX, NFKB1, NFKBIE, NFKBIZ, NFX1, NGDN, NGRN, NHSL3, NIBAN1, NIBAN2, NIPBL, NIPSNAP2, NKIRAS2, NKTR, NKX3-1, NLRX1, NMD3, NME2, NMU, NOB1, NOL4L, NOL7, NOLC1, NONO, NOP10, NOP2, NOP53, NOP56, NOP58, NPAS2, NPC2, NPDC1, NPEPPS, NPIPA1, NPM1, NPTN, NQO1, NR1D2, NR2F2, NR4A1, NR4A2, NR4A3, NRIP1, NRP2, NSA2, NSD3, NSDHL, NSUN2, NT5C2, NT5DC1, NTS, NUAK2, NUCB2, NUCKS1, NUCLEOLIN, NUDT4, NUFIP2, NUP153, NUP62, NUP88, NUS1, NWD1, NXN, OAF, OAS1, OAS3, OAT, OBSL1, OCIAD2, OCLN, ODC1, OFD1, ORMDL2, ORMDL3, OS9, OSBP, OSBPL3, OSER1, OSMR, OSR2, OSTF1, OTUD1, OTUD4, OVOL1, OXA1L, P4HA1, P4HB, PA2G4, PABPC1, PABPC4, PABPN1, PACSIN2, PADI1, PAFAH1B2, PAK1, PALMD, PAM, PAPSS1, PARK7, PARP1, PARP3, PARP6, PARP9, PARVA, PATL1, PAWR, PAX9, PCBD1, PCBP1, PCBP2, PCDH1, PCDH7, PCF11, PCM1, PDCD4, PDCD6, PDE4D, PDIA3, PDIA6, PDLIM1, PDLIM2, PDXDC1, PDZD8, PDZK1IP1, PEA15, PEBP1, PELI1, PER2, PERP, PET100, PFN1, PFN2, PGAM1, PGD, PGM2L1, PGRMC1, PHACTR4, PHB1, PHB2, PHC2, PHF10, PHF14, PHF3, PHIP, PHLDA1, PHLDA2, PHYHD1, PI3, PIGR, PIK3IP1, PIK3R3, PIM1, PIM2, PIM3, PINK1, PITX1, PJA1, PKP1, PKP3, PKP4, PLA2G10, PLAAT4, PLAC8, PLAT, PLAU, PLAUR, PLBD1, PLCB4, PLCE1, PLCH2, PLEC, PLEKHA3, PLEKHA5, PLEKHB2, PLEKHF2, PLEKHG3, PLEKHG7, PLEKHN1, PLEKHS1, PLIN3, PLK2, PLOD2, PLP2, PLPP2, PLPP3, PLS1, PLS3, PLSCR1, PLSCR3, PLXNB2, PMAIP1, PMF1, PML, PMM1, PNISR, PNN, PNPLA2, PNPLA8, PNRC1, PNRC2, POF1B, POLR1C, POLR1D, POLR1F, POLR2A, POR, PPA1, PPA2, PPARD, PPDPF, PPIA, PPIF, PPIG, PPL, PPP1CB, PPP1CC, PPP1R10, PPP1R13L, PPP1R15A, PPP1R15B, PPP1R3C, PPP2R1A, PPP2R2C, PPP2R5C, PPP4R2, PPP4R3A, PPP6R3, PPRC1, PPTC7, PRDM1, PRDX1, PRDX3, PRDX5, PRDX6, PRH2, PRKAA1, PRKCD, PRMT2IP, PRNP, PROM2, PROSER2, PRPF38B, PRPF40A, PRR15, PRR4, PRRC2B, PRRC2C, PRRG4, PRSS23, PRSS27, PRSS3, PRXL2B, PSCA, PSENEN, PSIP1, PSMA3, PSMB1, PSMB2, PSMD12, PSME1, PSME2, PSME3, PSME4, PTAFR, PTBP1, PTDSS1, PTGER4, PTGES3, PTGS2, PTHLH, PTK2, PTK6, PTMA, PTMS, PTP4A2, PTPN1, PTPN18, PTPN2, PTPRF, PTPRK, PTPRN2, PTPRZ1, PTTG1IP, PUM1, PUM3, PXN, PYM1, QRICH1, R3HDM2, RAB10, RAB11A, RAB11B, RAB11FIP1, RAB1B, RAB25, RAB2A, RAB38, RAB3IP, RAB5B, RAB5IF, RABGGTB, RACK1, RAD50, RAET1L, RAI1, RAI14, RALA, RALB, RALBP1, RALGAPA2, RAN, RANBP9, RAP1B, RAP2B, RARG, RARRES1, RASAL2, RASEF, RASSF3, RASSF6, RASSF9, RBBP6, RBBP7, RBBP8, RBM17, RBM22, RBM25, RBM26, RBM27, RBM39, RBM4, RBM8A, RBMX, RBPJ, RBX1, RDH10, RDH11, RDH12, REC8, RECQL, REEP5, RELA, REPIN1, RER1, RERE, REXO2, RFX2, RGCC, RGS10, RHCG, RHEB, RHOBTB3, RHOD, RHPN2, RIF1, RILPL2, RIN2, RING1, RIOK1, RIPK2, RIPK4, RLIG1, RMND5A, RMND5B, RNASE4, RNASET2, RND3, RNF103, RNF114, RNF130, RNF138, RNF141, RNF145, RNF149, RNF152, RNF19B, RNF222, RNF223, RNF24, RNPC3, RNPS1, ROCK1, ROCK2, ROMO1, RPAIN, RPL10, RPL10A, RPL11, RPL12, RPL13, RPL13A, RPL14, RPL15, RPL17, RPL21, RPL23, RPL23A, RPL26, RPL29, RPL3, RPL30, RPL31, RPL35, RPL35A, RPL36A, RPL37, RPL37A, RPL4, RPL41, RPL5, RPL7, RPL7A, RPL8, RPL9, RPLP2, RPN1, RPN2, RPS11, RPS12, RPS13, RPS15A, RPS16, RPS17, RPS2, RPS20, RPS23, RPS25, RPS27, RPS27A, RPS28, RPS29, RPS3A, RPS4X, RPS4Y1, RPS5, RPS6, RPS6KA3, RPS8, RPSA, RPTN, RRAD, RRAS2, RRBP1, RSL1D1, RSL24D1, RSRP1, RTKN2, RTL8A, RTL8C, RTN4, RUFY1, RUNX1, RYBP, S100A10, S100A11, S100A12, S100A14, S100A16, S100A2, S100A4, S100A6, S100A8, S100A9, S100P, SACK1A, SACK1C, SACK1D, SAFB, SAFB2, SAMD9, SASH1, SAT1, SAV1, SBNO2, SBSN, SCAF11, SCAMP2, SCAPER, SCCPDH, SCEL, SCGB1A1, SCGB3A1, SCGB3A2, SCNN1A, SDC1, SDC4, SDCBP, SDCBP2, SDK1, SDR16C5, SDR9C7, SEC62, SEC63, SECTM1, SEL1L3, SELENBP1, SELENOF, SELENOP, SEMA4B, SEMA7A, SENP6, SEPTIN2, SEPTIN8, SEPTIN9, SERBP1, SERINC2, SERINC5, SERP1, SERPINB1, SERPINB13, SERPINB2, SERPINB3, SERPINB4, SERPINB6, SERPINB8, SERPINB9, SERPINE1, SERPINF1, SERPINH1, SERTAD2, SESN2, SESTD1, SET, SETD2, SETD5, SETX, SF1, SF3A1, SF3B1, SF3B2, SFN, SFPQ, SFSWAP, SFT2D2, SGK1, SGMS1, SGMS2, SGPP2, SGSM2, SH3BGRL2, SH3BP4, SH3GL1, SH3GLB1, SH3KBP1, SIAH1, SIK1, SINHCAF, SIX1, SIX4, SKP1, SLC11A2, SLC12A2, SLC12A6, SLC13A4, SLC15A2, SLC16A7, SLC1A5, SLC20A1, SLC25A23, SLC25A25, SLC25A3, SLC25A33, SLC25A36, SLC25A37, SLC25A4, SLC25A44, SLC25A5, SLC25A6, SLC26A9, SLC2A1, SLC31A1, SLC31A2, SLC35A3, SLC38A1, SLC38A2, SLC3A2, SLC43A2, SLC44A1, SLC44A2, SLC44A4, SLC4A11, SLC51A, SLC5A3, SLC61A1, SLC6A6, SLC6A8, SLC75A1, SLC9A1, SLC9D1, SLITRK6, SLTM, SLURP1, SLURP2, SMAD1, SMAD3, SMAGP, SMAP2, SMARCA2, SMARCA5, SMARCC1, SMC4, SMC5, SMC6, SMIM19, SMIM31, SMIM5, SMPD3, SMS, SNRNP200, SNRNP70, SNRPA1, SNRPC, SNRPE, SNRPN, SNU13, SNW1, SNX24, SNX3, SNX31, SNX5, SNX7, SOAT1, SOCS3, SOD1, SOD2, SON, SORD, SORL1, SORT1, SOX21, SOX4, SOX7, SP100, SP110, SPAG9, SPARCL1, SPEN, SPG11, SPINK5, SPINK7, SPINT1, SPNS2, SPON2, SPPL2B, SPRR1A, SPRR1B, SPRR2A, SPRR2D, SPRR2E, SPRR3, SPSB1, SPSB3, SPTBN1, SPTLC1, SQSTM1, SRD5A3, SREK1, SREK1IP1, SRF, SRI, SRPRA, SRRM1, SRRM2, SRRT, SRSF10, SRSF11, SRSF2, SRSF3, SRSF5, SRSF6, SRSF7, SSB, SSH2, SSR2, SSRP1, ST13, ST14, ST6GAL1, ST6GALNAC1, STARD7, STAT6, STAU1, STEAP1, STIM2, STK17A, STK17B, STMP1, STN1, STOM, STX1A, STX3, STXBP6, SUCLG2, SULT2B1, SUMO3, SUPT5H, SVIP, SWAP70, SYBU, SYNCRIP, SYNE2, SYNJ2BP, SYTL2, TACSTD2, TAF1D, TAF4B, TAF7, TALDO1, TARDBP, TAX1BP1, TBC1D5, TCEA3, TCEAL3, TCEAL4, TCEAL9, TCERG1, TCF25, TCF3, TCF4, TCF7L1, TCF7L2, TCHP, TCIM, TCN1, TCP1, TECR, TENT5A, TENT5B, TENT5C, TES, TET2, TFAP2C, TFCP2L1, TFF3, TFPI2, TFRC, TGFA, TGFBR2, TGIF1, TGM1, TGM3, TGM5, TGOLN2, THAP12, THBS1, THOC2, TICAM1, TIMM8B, TIMP2, TIMP3, TINCR, TIPARP, TJP2, TKT, TLE1, TLE4, TLK2, TLN1, TLNRD1, TM4SF1, TM7SF2, TM7SF3, TM9SF3, TMA7, TMBIM1, TMBIM6, TMC4, TMC5, TMED2, TMED3, TMED5, TMEM109, TMEM123, TMEM131, TMEM147, TMEM14B, TMEM14C, TMEM154, TMEM158, TMEM170A, TMEM184B, TMEM205, TMEM230, TMEM254, TMEM40, TMEM43, TMEM45B, TMEM50B, TMEM51, TMEM54, TMEM79, TMEM87A, TMEM98, TMOD3, TMPRSS11A, TMPRSS11B, TMPRSS11D, TMPRSS11E, TMPRSS2, TMSB10, TNC, TNF, TNFAIP2, TNFAIP3, TNFAIP8, TNFRSF10A, TNFRSF10B, TNFRSF10D, TNFRSF1A, TNFRSF21, TNFRSF6B, TNFSF9, TNK1, TNS1, TOB1, TOB2, TOLLIP, TOM1, TOM1L2, TOMM20, TOMM22, TOMM34, TOMM7, TOR1AIP1, TP53BP2, TP53I11, TP53INP2, TPBG, TPD52L1, TPI1, TPM1, TPPP, TPR, TPRG1, TRA2B, TRAF4, TRAK1, TRAPPC1, TRIB1, TRIB2, TRIM29, TRIM31, TRIM33, TRIM8, TRIP10, TRMT112, TRNP1, TRPM4, TSC22D1, TSC22D3, TSC22D4, TSHZ2, TSPAN1, TSPAN13, TSPAN15, TSPAN3, TSPAN6, TSPAN8, TSPO, TSPYL1, TSPYL2, TST, TTC17, TTC19, TTC22, TTC3, TTC9, TUBA1B, TUBA4A, TUBB, TUBB6, TWF1, TWSG1, TXNDC17, TXNDC5, TXNRD1, TYK2, U2AF2, U2SURP, UACA, UAP1, UBA2, UBAC1, UBALD2, UBAP2, UBB, UBC, UBE2A, UBE2D1, UBE2E1, UBE2G1, UBE2R2, UBE2S, UBE2V1, UBE3A, UBL5, UBQLN1, UBTD2, UBXN4, UCP2, UFM1, UGCG, UGDH, UGT2A1, UHMK1, ULK1, ULK3, UPK1B, UPK3BL1, UPP1, UQCRC2, UQCRFS1, UQCRQ, URB1, URGCP, USP10, USP11, USP12, USP14, USP15, USP16, USP22, USP34, USP38, USP42, USP47, USP7, UTP4, VAMP5, VAMP8, VASP, VAT1, VCL, VEGFA, VEZF1, VGLL4, VILL, VMO1, VOPP1, VPS13C, VPS4B, VSIG10L, VTCN1, VTI1B, VWA5A, WAC, WBP11, WBP2, WDR26, WDR43, WDR45B, WDR6, WDR72, WEE1, WFDC2, WHAMM, WLS, WNK2, WNT9A, WSB1, WSB2, WTAP, XBP1, XDH, XPNPEP1, XPO6, XPR1, XRCC5, XRCC6, XRN2, YBX1, YES1, YLPM1, YPEL3, YRDC, YTHDF1, YTHDF2, YWHAG, YWHAH, YY1, YY1AP1, ZBED2, ZBTB10, ZBTB18, ZBTB20, ZBTB35, ZBTB43, ZBTB7C, ZC3H12A, ZC3H15, ZC3HAV1, ZDHHC13, ZDHHC4, ZDHHC7, ZDHHC9, ZFAND2A, ZFAND5, ZFAND6, ZFHX3, ZFP36L1, ZFP36L2, ZFP91, ZFR, ZKSCAN1, ZNF185, ZNF217, ZNF267, ZNF326, ZNF385A, ZNF395, ZNF428, ZNF431, ZNF598, ZNF644, ZNF652, ZNF655, ZNF703, ZNF750, ZNF827, ZSCAN18, ZSWIM6, ZXDB, ZYX
